Paper: PMC11187094 (part 4 of 8)
Gene lists read by software from the paper's tables and supplementary files (Rummagene). Names were converted to human gene symbols, whatever the organism studied; row order is not kept.

Column: Table_2.xlsx-AM-gene
Genes (1911): A2M, AAMP, ABCC9, ABL2, ABLIM1, ABRACL, ACAP1, ACKR1, ACSL1, ACTA2, ACTB, ACTG1, ACTN1, ACTN4, ACTR2, ADAM15, ADAM19, ADAMTS1, ADAMTS9, ADCY4, ADGRE5, ADGRG1, ADGRL4, ADH5, ADI1, ADIPOR1, ADIRF, ADISSP, ADSL, AEBP1, AFF3, AFF4, AGPAT2, AHCY, AHI1, AHNAK, AHR, AIF1, AK2, AKAP13, ALDOA, ALKBH7, ALOX5AP, ANAPC11, ANKRD11, ANKRD12, ANKRD28, ANKRD44, ANP32A, ANP32B, ANXA1, ANXA11, ANXA2, ANXA5, ANXA6, AOPEP, AP1S1, AP1S2, AP2M1, AP2S1, APBB1IP, APEX1, APH1A, APLP2, APOD, APOE, APP, APRT, AQP1, AREG, ARF1, ARF5, ARGLU1, ARHGAP10, ARHGAP15, ARHGAP29, ARHGAP31, ARHGDIA, ARHGDIB, ARHGEF12, ARHGEF7, ARID1B, ARID4B, ARID5A, ARID5B, ARIH1, ARL15, ARL2, ARL4C, ARL6IP1, ARL6IP5, ARLN, ARPC1A, ARPC1B, ARPC2, ARPC3, ARPC4, ARPC5, ASAH1, ASAP1, ASS1, ATF3, ATOX1, ATP1A1, ATP1B3, ATP2B1, ATP5F1A, ATP5F1B, ATP5F1C, ATP5F1D, ATP5F1E, ATP5IF1, ATP5MC1, ATP5MC2, ATP5MC3, ATP5MF, ATP5MG, ATP5MJ, ATP5MK, ATP5PB, ATP5PD, ATP5PF, ATP5PO, ATP6AP1, ATP6AP2, ATP6V0B, ATP6V0C, ATP6V0E1, ATP6V1B2, ATP6V1F, ATP6V1G1, ATRAID, ATXN1, AURKAIP1, AUTS2, B2M, B3GAT3, B4GALT1, BACC1, BACE2, BAG3, BAMBI, BANF1, BAX, BBLN, BCAM, BCAN, BCAP29, BCAP31, BCL11A, BCL11B, BCL2A1, BCL2L11, BCL3, BEX3, BGN, BHLHE40, BID, BIRC3, BIRC6, BLNK, BLOC1S1, BLVRB, BMPR2, BNIP2, BRD2, BRD4, BRI3, BRK1, BSG, BST2, BTAF1, BTF3, BTG1, BTG2, BZW1, C11orf58, C11orf96, C12orf57, C12orf75, C19orf53, C1QBP, C1QTNF1, C1S, C1orf162, CACYBP, CALCRL, CALD1, CALM1, CALM2, CALM3, CALU, CAMK1D, CAMTA1, CAP1, CAPG, CAPN3, CAPNS1, CAPZA2, CAPZB, CARD11, CAST, CAV1, CAV2, CAVIN1, CAVIN3, CBLB, CBR1, CBX3, CCDC102B, CCDC124, CCDC50, CCDC69, CCDC85B, CCDC88A, CCL14, CCL2, CCL5, CCN1, CCN2, CCND1, CCND3, CCNH, CCNI, CCNL1, CCT2, CCT3, CCT4, CCT6A, CCT8, CD14, CD151, CD164, CD2, CD247, CD248, CD27, CD2AP, CD34, CD37, CD38, CD3D, CD3E, CD3G, CD4, CD44, CD48, CD52, CD53, CD55, CD59, CD63, CD68, CD69, CD7, CD74, CD79A, CD81, CD83, CD9, CD93, CD96, CD99, CDC37, CDC42, CDC42SE2, CDH13, CDH3, CDH5, CDK17, CDK2, CDK2AP2, CDK4, CDKN1A, CDYL, CEBPD, CELF2, CEMIP2, CEP128, CERS6, CFL1, CFLAR, CHCHD10, CHCHD2, CHCHD3, CHCHD6, CHD2, CHD9, CHMP2A, CHMP4B, CHST11, CHURC1, CIAO2B, CIB1, CIITA, CIRBP, CITED1, CITED2, CLASP2, CLDN5, CLEC14A, CLEC2B, CLEC2D, CLEC3B, CLEC4C, CLEC7A, CLIC1, CLIC3, CLIC4, CLMN, CLN8, CLTA, CLU, CMIP, CMTM6, CNBP, CNN2, CNN3, CNOT6L, CNPPD1, CNPY2, CNPY3, COA3, COA4, COBLL1, COL14A1, COL15A1, COL18A1, COL1A1, COL1A2, COL3A1, COL4A1, COL4A2, COL5A2, COL6A1, COL6A2, COL6A3, COMMD6, COMT, COPE, COPS6, COPS8, CORO1A, CORO1B, CORO1C, CORO7, COTL1, COX4I1, COX4I2, COX5A, COX5B, COX6A1, COX6B1, COX6C, COX7A2, COX7A2L, COX7B, COX7C, COX8A, COXFA4, COXFA4L2, CPE, CPM, CPNE8, CPVL, CREB3L2, CREM, CRIM1, CRIP1, CRIP2, CRISPLD2, CRTAP, CRYAB, CRYBG1, CRYL1, CSDE1, CSF2RB, CSNK1A1, CSNK2B, CSRNP1, CSRP1, CSRP2, CST3, CST7, CSTB, CTNNA1, CTNNB1, CTNND1, CTSA, CTSB, CTSC, CTSD, CTSF, CTSH, CTSK, CTSL, CTSS, CTSZ, CUTA, CUX1, CUX2, CXCL12, CXCR3, CXCR4, CYB561A3, CYB5A, CYB5R1, CYB5R3, CYBA, CYBB, CYC1, CYCS, CYP27A1, CYRIB, CYSTM1, CYTIP, CYYR1, DAD1, DAZAP2, DBI, DBNDD2, DBNL, DCT, DDIT4, DDOST, DDT, DDX24, DDX39B, DDX3X, DDX5, DEK, DENND4A, DENND5B, DERL3, DGCR6L, DHRS7, DIPK2B, DKK3, DLC1, DMKN, DNAJA1, DNAJB1, DNAJB6, DNAJC1, DNAJC15, DNAJC8, DNPH1, DOCK4, DOCK9, DPM3, DRAP1, DST, DSTN, DUSP1, DUSP2, DUSP23, DUSP4, DUSP5, DUT, DYNC1H1, DYNLL1, EBF1, ECE1, ECH1, ECSCR, EDNRA, EDNRB, EEF1A1, EEF1B2, EEF1D, EEF1G, EEF2, EFHD1, EFNA1, EFNB2, EGFL7, EGFLAM, EGLN3, EGR1, EHD2, EHD4, EHMT1, EI24, EID1, EIF1, EIF1B, EIF2AK3, EIF2AK4, EIF3D, EIF3E, EIF3F, EIF3G, EIF3H, EIF3I, EIF3K, EIF3L, EIF3M, EIF4A1, EIF4A2, EIF4A3, EIF4B, EIF4EBP1, EIF4G2, EIF4H, EIF5A, EIF6, ELF1, ELF2, ELK3, ELL2, ELMO1, ELOB, ELOC, EMCN, EMD, EML4, EMP1, EMP2, EMP3, ENG, ENO1, ENY2, EPAS1, EPC1, EPHX1, EPS8, ERBB3, ERG, ERGIC3, ERH, ERLEC1, ERN1, ERP29, ESAM, ETS1, ETS2, ETV6, EVA1C, EVL, EXOC4, EZR, FAAP20, FABP5, FAM107B, FAM174C, FAM177A1, FAT1, FAU, FBXO32, FBXO7, FBXW11, FBXW7, FCER1G, FCGRT, FCHSD2, FCRL5, FDFT1, FERMT3, FEZ2, FHIP1A, FHL1, FILIP1L, FIS1, FKBP11, FKBP1A, FKBP8, FLI1, FLNA, FLNB, FLOT1, FLT1, FMC1, FMN1, FN1, FNBP1, FNBP4, FNDC3A, FNDC3B, FOS, FOSB, FOXN3, FOXP1, FRMD4B, FRY, FRYL, FRZB, FSCN1, FSTL1, FTH1, FTL, FUS, FUT8, FXYD1, FXYD5, FYB1, FYN, FYTTD1, GAB1, GAB2, GABARAP, GABARAPL2, GADD45B, GADD45GIP1, GALNT2, GAPDH, GAS6, GASK1B, GCSH, GEM, GGNBP2, GHITM, GIMAP4, GIMAP7, GINM1, GJA4, GLCCI1, GLG1, GLMP, GLUL, GMDS, GMFG, GMPR, GNA12, GNA15, GNAI2, GNAQ, GNAS, GNB1, GNB2, GNG11, GNG2, GNG5, GNG7, GNPTG, GOLGB1, GOLPH3, GPAA1, GPBP1, GPM6B, GPNMB, GPR137B, GPR143, GPR183, GPSM3, GPX3, GPX4, GRB10, GRB2, GRINA, GRN, GSN, GSTK1, GSTO1, GSTP1, GTF2A2, GTF2B, GUCY1A1, GUCY1B1, GUK1, GYPC, GZMB, H1-0, H1-10, H2AJ, H2AZ1, H3-3A, H3-3B, H4C3, HACD1, HACD3, HACL2, HADHA, HCFC1R1, HCLS1, HCST, HDLBP, HEBP1, HEG1, HERPUD1, HES4, HEXA, HIF1A, HIGD2A, HINT1, HIPK2, HIPK3, HIVEP1, HLA-A, HLA-B, HLA-C, HLA-DMA, HLA-DMB, HLA-DPA1, HLA-DPB1, HLA-DQA1, HLA-DQA2, HLA-DQB1, HLA-DRA, HLA-DRB1, HLA-DRB5, HLA-E, HLA-F, HM13, HMG20B, HMGA1, HMGB1, HMGN1, HMGN2, HMGN3, HNRNPA0, HNRNPA1, HNRNPA2B1, HNRNPA3, HNRNPDL, HNRNPF, HNRNPK, HNRNPM, HNRNPR, HNRNPU, HNRNPUL1, HP1BP3, HPS1, HSBP1, HSH2D, HSP90AA1, HSP90AB1, HSP90B1, HSPA1A, HSPA1B, HSPA5, HSPA8, HSPB1, HSPB2, HSPD1, HSPE1, HSPG2, HSPH1, HYAL2, ICAM1, ICAM2, ICAM3, ICOS, ID1, ID2, ID3, ID4, IDS, IER2, IER3, IER3IP1, IFI16, IFI27, IFI27L2, IFI30, IFI6, IFITM1, IFITM2, IFITM3, IFNAR2, IGF2R, IGFBP4, IGFBP5, IGFBP7, IGFLR1, IGSF8, IKZF1, IL2RG, IL32, IL33, IL3RA, IL6ST, IL7R, ILF2, ILK, IMP3, IMPDH2, INPP4A, INPP4B, IQGAP1, IQGAP2, IRAG1, IRF1, IRF2BP2, IRF4, IRF7, IRF8, ISG15, ISG20, ISYNA1, ITGA1, ITGA5, ITGA6, ITGB1, ITGB2, ITK, ITM2A, ITM2B, ITM2C, ITPR2, ITPRID2, IVNS1ABP, JAG1, JAK1, JAM2, JAML, JCHAIN, JMJD1C, JSRP1, JUN, JUNB, JUND, KCTD12, KDELR1, KDR, KHDRBS1, KIAA0040, KIF5B, KLF10, KLF2, KLF4, KLF6, KLF9, KMT2E, KRAS, KRT10, KRTCAP2, KTN1, LAGE3, LAMA4, LAMB1, LAMB2, LAMC1, LAMP1, LAMP2, LAMP5, LAMTOR1, LAMTOR2, LAMTOR4, LAMTOR5, LAP3, LAPTM4A, LAPTM4B, LAPTM5, LAT, LBH, LCK, LCP1, LDB2, LDHA, LDHB, LDLRAD4, LEPROT, LEPROTL1, LGALS1, LGALS3, LGALS3BP, LGI4, LGMN, LHFPL6, LIFR, LILRA4, LILRB4, LIMD2, LIME1, LIMS1, LIMS2, LITAF, LMAN1, LMCD1, LMNA, LMOD1, LPIN1, LPP, LRMDA, LRPAP1, LRRC26, LRRFIP1, LSM2, LSM4, LSM7, LSP1, LST1, LTAP1, LTB, LUZP1, LY6E, LYN, LYST, LYZ, M6PR, MACF1, MACROH2A1, MAGED2, MAGI1, MAGOH, MALT1, MAN1A1, MAN2B1, MAP1A, MAP1B, MAP2K3, MAP3K2, MAP3K20, MAP3K8, MAP4, MAP4K4, MAPKAPK2, MARCKS, MARCKSL1, MAST4, MAT2A, MBNL1, MBNL2, MBP, MCAM, MCL1, MCTP1, MCUR1, MDH1, MDH2, MDK, MEA1, MED13L, MEF2A, MEF2C, MEI1, METTL9, MFGE8, MGLL, MGP, MGST2, MGST3, MIA, MICOS10, MICOS13, MIDN, MIEN1, MIF, MIMS2, MITF, MKLN1, MLANA, MLEC, MLF2, MLPH, MMP14, MMRN2, MOB1B, MOK, MORF4L1, MPEG1, MPV17, MRPL14, MRPL20, MRPL24, MRPL40, MRPL41, MRPL51, MRPL52, MRPL57, MRPS18B, MRPS21, MRPS24, MRPS26, MRPS34, MRTFB, MS4A6A, MS4A7, MSI2, MSN, MSRB3, MT-ATP8, MT-CO1, MT-CO2, MT-CO3, MT-CYB, MT-ND2, MT-ND3, MT-ND4L, MT-ND6, MT1E, MT1M, MT1X, MT2A, MTCH1, MTCH2, MTHFD2, MTPN, MTUS1, MUSTN1, MX1, MX2, MXI1, MYADM, MYC, MYCBP2, MYDGF, MYH11, MYH9, MYL12A, MYL12B, MYL6, MYL9, MYLK, MYO10, MYO1B, MYO1D, MYO1E, MZB1, N4BP2L1, NAA20, NACA, NAMPT, NAP1L1, NAPA, NAV2, NAXE, NBEAL1, NCF1, NCKAP5, NCOA3, NCOA7, NDFIP1, NDRG1, NDRG2, NDUFA1, NDUFA11, NDUFA12, NDUFA13, NDUFA7, NDUFAB1, NDUFAF3, NDUFB10, NDUFB11, NDUFB2, NDUFB3, NDUFB7, NDUFB8, NDUFB9, NDUFC1, NDUFC2, NDUFS2, NDUFS3, NDUFS5, NDUFS7, NDUFV1, NDUFV2, NECTIN2, NEDD8, NEDD9, NELFE, NENF, NET1, NFIB, NFIC, NFKB1, NFKBIA, NFKBIZ, NGLY1, NGRN, NHERF2, NHP2, NIBAN1, NIBAN3, NICOL1, NINJ1, NME1, NME2, NME4, NNMT, NOL7, NONO, NOP53, NOP58, NOPCHAP1, NOTCH3, NPC2, NPDC1, NPM1, NR2F2, NR3C1, NR4A1, NR4A2, NR4A3, NRN1, NRP1, NRP2, NSA2, NSD3, NSG1, NUCB2, NUCKS1, NUCLEOLIN, NUDC, NUDT4, NUPR1, OAZ1, OAZ2, ODC1, OFD1, OGT, OLFML2B, OSBPL8, OSBPL9, OST4, OSTC, OTUB1, OXA1L, P2RX1, P2RY14, P2RY6, P2RY8, P4HB, PA2G4, PABPC1, PAFAH1B1, PAFAH1B3, PAIP1, PALD1, PALLD, PALM2AKAP2, PALMD, PAN3, PARK7, PARP8, PARVB, PAX3, PAXX, PBXIP1, PCBP1, PCBP2, PCOLCE, PDCD4, PDCD5, PDCD6, PDE4B, PDE5A, PDGFRB, PDIA6, PDLIM1, PDLIM5, PEBP1, PECAM1, PELI1, PEPD, PFDN2, PFDN5, PFKFB3, PFN1, PFN2, PGAM1, PGK1, PGLS, PHACTR1, PHB1, PHB2, PHEX, PHF20, PHLDA1, PHLDA2, PHPT1, PI4KA, PICALM, PIGT, PIK3C2A, PIK3R1, PIK3R3, PIM2, PIM3, PIN1, PIR, PITPNC1, PKIG, PKM, PKP4, PLAAT4, PLAC8, PLAC9, PLAUR, PLCB1, PLCG2, PLD3, PLD4, PLEC, PLEK, PLEKHG1, PLOD3, PLP1, PLP2, PLPP1, PLPP3, PLPP5, PLS3, PLSCR1, PLTP, PLVAP, PLXNC1, PLXND1, PMEL, PMEPA1, PMP22, PNISR, PNKD, PNP, PNRC1, PODXL, POLB, POLD4, POLR1D, POLR2A, POLR2E, POLR2F, POLR2G, POLR2I, POLR2K, POLR2L, POMP, POU2AF1, PPA1, PPDPF, PPFIBP1, PPIA, PPIB, PPIG, PPM1K, PPP1CC, PPP1R11, PPP1R12A, PPP1R12B, PPP1R14A, PPP1R14B, PPP1R15A, PPP1R16B, PPP1R2, PPP2R1A, PPP2R5C, PPP3CA, PRAME, PRCP, PRDM1, PRDX1, PRDX3, PRDX4, PRDX5, PRDX6, PRKCB, PRKCH, PRKG1, PRMT1, PRMT9, PRPF40A, PRR13, PRRC2C, PRRX1, PRSS23, PSAP, PSMA1, PSMA2, PSMA6, PSMA7, PSMB10, PSMB3, PSMB4, PSMB5, PSMB7, PSMB8, PSMB9, PSMD4, PSMD8, PSME1, PSME2, PSMF1, PSMG4, PTCRA, PTGDS, PTGES3, PTK2, PTMA, PTMS, PTOV1, PTP4A3, PTPN1, PTPN6, PTPRB, PTPRC, PTPRE, PTPRG, PTPRK, PTPRM, PTPRS, PTTG1IP, PUF60, PYCARD, PYGL, PYURF, QKI, QPCT, RAB11A, RAB11FIP1, RAB13, RAB30, RAB31, RAB32, RAB38, RAB5C, RAB7A, RABAC1, RABGAP1L, RAC1, RAC2, RACK1, RAD23A, RAI14, RALA, RALGAPA2, RALGPS2, RAMP2, RAMP3, RAN, RANBP1, RANBP2, RAP1B, RAP1GDS1, RAPGEF1, RAPGEF2, RASAL2, RASD1, RASGEF1B, RASL11A, RBCK1, RBIS, RBM25, RBM3, RBM39, RBM6, RBM8A, RBMS3, RBP7, RBPMS, RBX1, RCAN1, RCAN2, RCN2, RDX, REL, RELL1, RERE, RERG, REX1BD, REXO2, RFTN1, RGCC, RGS1, RGS10, RGS16, RGS2, RGS5, RHEB, RHEX, RHOA, RHOB, RHOBTB3, RHOC, RHOG, RHOH, RIPOR1, RNASE1, RNASE6, RNASEK, RNASET2, RNF130, RNF149, RNF19A, RNF213, RNF7, RNPS1, ROCK1, ROMO1, RORA, RPL10, RPL10A, RPL11, RPL12, RPL13, RPL13A, RPL14, RPL15, RPL17, RPL18, RPL18A, RPL19, RPL21, RPL22, RPL22L1, RPL23, RPL23A, RPL24, RPL26, RPL27, RPL27A, RPL28, RPL29, RPL3, RPL30, RPL31, RPL32, RPL34, RPL35, RPL35A, RPL36, RPL36A, RPL36AL, RPL37, RPL37A, RPL38, RPL39, RPL4, RPL41, RPL5, RPL6, RPL7, RPL7A, RPL8, RPL9, RPLP0, RPLP1, RPLP2, RPN2, RPS11, RPS12, RPS13, RPS14, RPS15, RPS15A, RPS16, RPS17, RPS18, RPS19, RPS2, RPS20, RPS21, RPS23, RPS24, RPS25, RPS26, RPS27, RPS27A, RPS27L, RPS28, RPS29, RPS3, RPS3A, RPS4X, RPS4Y1, RPS5, RPS6, RPS6KA2, RPS7, RPS8, RPS9, RPSA, RRBP1, RSL1D1, RSRP1, RSU1, RTF2, RTL8A, RTL8C, RTN4, RTRAF, RUBCN, RUNX1, RUNX2, RWDD1, S100A1, S100A10, S100A11, S100A13, S100A16, S100A4, S100A6, S100B, S1PR1, SAMHD1, SAMSN1, SAP18, SARAF, SASH1, SAT1, SBDS, SCAF11, SCAMP3, SCT, SDC1, SDC2, SDCBP, SDF2L1, SDF4, SDHA, SDHC, SEC11A, SEC11C, SEC14L1, SEC31A, SEC61A1, SEC61B, SEC61G, SEL1L, SEL1L3, SELE, SELENOF, SELENOH, SELENOM, SELENOS, SELENOW, SELL, SELPLG, SEM1, SEPTIN1, SEPTIN10, SEPTIN11, SEPTIN4, SEPTIN6, SEPTIN7, SEPTIN9, SERBP1, SERF2, SERINC1, SERP1, SERPINB1, SERPINB9, SERPINE2, SERPINF1, SERPING1, SERPINH1, SERTAD1, SET, SETBP1, SF1, SF3B1, SF3B2, SF3B4, SF3B6, SFPQ, SFT2D2, SGK1, SH2B3, SH3BGRL, SH3BGRL3, SH3BP5, SH3KBP1, SIGIRR, SIK3, SIL1, SIPA1L1, SIVA1, SKAP1, SKP1, SLAMF7, SLC15A4, SLC20A1, SLC25A1, SLC25A3, SLC25A4, SLC25A5, SLC25A6, SLC29A1, SLC2A3, SLC35B2, SLC38A1, SLC38A2, SLC39A1, SLC3A2, SLC44A1, SLC45A2, SLC6A6, SLC7A5, SLCO2A1, SLIRP, SLIT3, SMAD1, SMAP2, SMARCB1, SMCHD1, SMIM26, SMIM29, SMPD3, SNAI2, SNCA, SNCG, SND1, SNRPB, SNRPB2, SNRPC, SNRPD1, SNRPD2, SNRPE, SNRPG, SNU13, SNX2, SNX3, SNX6, SNX9, SOCS3, SOD1, SOD2, SOD3, SON, SORBS3, SOX10, SOX18, SOX4, SOX5, SP100, SP110, SPAG4, SPAG9, SPARC, SPARCL1, SPATS2, SPCS1, SPCS2, SPCS3, SPI1, SPIB, SPINT2, SPOCK2, SPON2, SPP1, SPTAN1, SPTBN1, SPTSSA, SRGN, SRM, SRP14, SRP9, SRPX, SRRM1, SRSF10, SRSF11, SRSF2, SRSF3, SRSF4, SRSF5, SRSF7, SSB, SSBP1, SSH1, SSH2, SSR2, SSR3, SSR4, SSU72, ST13, ST3GAL4, ST3GAL6, ST6GAL1, STAG1, STAT3, STAT4, STEAP4, STING1, STK17A, STK17B, STK4, STMN1, STMP1, STOM, SUB1, SUCLG1, SULF2, SUMO1, SUMO2, SUMO3, SUPT4H1, SVIL, SWAP70, SYK, SYNCRIP, SYNE2, SYNGR1, SYNGR2, SYNPO2, SYPL1, SYTL3, TACC1, TAGAP, TAGLN, TAGLN2, TALDO1, TAMALIN, TAOK3, TAP1, TAPBP, TAX1BP1, TAX1BP3, TBC1D7, TBCA, TBCB, TCEAL4, TCF12, TCF4, TCL1A, TECR, TENT5C, TEX14, TFAP2A, TFPI, TGFB1, TGFB1I1, TGFBI, TGFBR1, TGFBR2, THBD, THBS1, THEMIS2, THY1, TIE1, TIMM10, TIMM13, TIMP1, TIMP2, TIMP3, TINAGL1, TJP1, TKT, TLE5, TLN1, TM4SF1, TMA7, TMBIM4, TMBIM6, TMED10, TMED3, TMEM147, TMEM14A, TMEM14B, TMEM14C, TMEM179B, TMEM205, TMEM219, TMEM230, TMEM258, TMEM50A, TMEM59, TMOD3, TMSB10, TMSB4X, TNC, TNFAIP3, TNFRSF10D, TNFRSF14, TNFRSF17, TNFRSF1A, TNFRSF1B, TNFSF10, TNRC6B, TNS1, TOMM20, TOMM22, TOMM6, TOMM7, TOP1, TOR3A, TP53INP1, TPD52, TPI1, TPM1, TPM2, TPM3, TPM4, TPP1, TPR, TPT1, TRABD, TRAF3, TRAF4, TRAPPC1, TRIB1, TRIB2, TRIM22, TRIP6, TRIR, TRMT112, TSC22D1, TSC22D3, TSHZ2, TSPAN13, TSPAN3, TSPAN4, TSPAN7, TSPO, TSPYL2, TUBA1A, TUBA1B, TUBA1C, TUBA4A, TUBB, TUBB2A, TUBB4A, TUBB4B, TUBB6, TUFM, TXN, TXNDC11, TXNDC17, TXNDC5, TXNIP, TXNL4A, TYMP, TYR, TYROBP, TYRP1, UACA, UBA2, UBA52, UBB, UBC, UBE2B, UBE2D2, UBE2D3, UBE2E2, UBE2E3, UBE2H, UBE2I, UBE2J1, UBL3, UBL5, UBXN1, UCP2, UFC1, UFD1, UGCG, UNC93B1, UPP1, UQCR10, UQCR11, UQCRB, UQCRC1, UQCRFS1, UQCRH, UQCRQ, USP15, USP36, UTRN, UVRAG, UXT, VAMP2, VAMP5, VAMP8, VAPA, VASP, VAT1, VCL, VCP, VDAC1, VDAC2, VIM, VKORC1, VOPP1, VPS25, VPS28, VPS37B, VWF, WARS1, WASF2, WDFY4, WDR1, WDR74, WDR83OS, WIPF1, WIPI1, WNK1, WSB1, WWOX, WWTR1, XBP1, XRCC5, XRN2, XYLT1, YBX1, YBX3, YIPF3, YME1L1, YPEL5, YWHAB, YWHAE, YWHAH, YWHAQ, YWHAZ, ZBP1, ZBTB20, ZC3HAV1, ZEB1, ZEB2, ZFAND3, ZFAND5, ZFAT, ZFHX3, ZFP36, ZFP36L1, ZFP36L2, ZHX2, ZMYM2, ZNF331, ZNF385D, ZNF428, ZNF593, ZNF706, ZNHIT1, ZYX

Column: Table_2.xlsx-CM-gene
Genes (1975): A2M, ABCD4, ABHD17A, ABHD2, ABI3, ABL2, ABLIM1, ACADVL, ACAP1, ACE, ACKR1, ACTA2, ACTB, ACTG1, ACTN1, ACTN4, ACTR2, ACTR3, ACVRL1, ADA2, ADAM15, ADAMTS1, ADAMTS12, ADAMTS2, ADAMTS4, ADAMTS6, ADAMTS9, ADCY3, ADCY4, ADD1, ADGRA2, ADGRE5, ADGRF5, ADGRG1, ADGRL4, ADI1, ADIRF, ADISSP, ADM, ADM5, AEBP1, AFAP1L1, AFDN, AHNAK, AHR, AIF1, AKAP13, AKR1A1, ALDH2, ALOX5AP, ALPL, AMD1, ANGPT2, ANGPTL2, ANKH, ANKRD28, ANO6, ANPEP, ANTXR1, ANXA1, ANXA11, ANXA2, ANXA5, ANXA6, AOPEP, AP1S1, AP1S2, AP2M1, AP2S1, APBB2, APCDD1, APLNR, APLP2, APOBEC3G, APOC1, APOD, APOE, APOL1, APOLD1, APP, AQP1, AREG, ARF6, ARGLU1, ARHGAP1, ARHGAP10, ARHGAP23, ARHGAP29, ARHGAP31, ARHGAP5, ARHGDIB, ARHGEF1, ARHGEF12, ARHGEF15, ARHGEF17, ARID4B, ARID5B, ARL15, ARL2, ARL4A, ARL4C, ARL6IP1, ARPC1A, ARPC1B, ARPC2, ARPC3, ARPC5, ARRB2, ASAH1, ASAP1, ASPH, ASPN, ASS1, ATF3, ATG3, ATL3, ATOX1, ATP1A1, ATP1B3, ATP5F1A, ATP5F1E, ATP5IF1, ATP5MC2, ATP5MC3, ATP5MK, ATP5PD, ATP5PF, ATP6V0B, ATP6V1B2, ATP6V1E1, ATP6V1F, ATP6V1G1, ATP8B1, AURKAIP1, AXL, B2M, BACE2, BANK1, BASP1, BAZ2B, BCAM, BCAN, BCAP29, BCAP31, BCAR1, BCL2A1, BCL3, BCL6B, BCL7C, BDH2, BEX3, BGN, BHLHE41, BICC1, BID, BIN2, BIRC3, BLOC1S1, BLVRB, BMP1, BMPR2, BNC2, BRD2, BRI3, BSG, BST2, BTG1, BTG2, C11orf96, C12orf57, C1QA, C1QB, C1QBP, C1QC, C1QTNF1, C1QTNF6, C1R, C1S, C1orf162, C1orf54, C2, CABLES1, CACYBP, CALCRL, CALD1, CALHM6, CALM1, CALR, CALU, CAMK2N1, CANX, CAP1, CAPG, CAPNS1, CAPZA2, CARD16, CARD8, CARHSP1, CASKIN2, CAT, CAV1, CAV2, CAVIN1, CAVIN3, CBR1, CBX3, CCDC102B, CCDC3, CCDC50, CCDC80, CCDC85B, CCDC88A, CCL2, CCL3, CCL4, CCL5, CCN1, CCN2, CCND1, CCND3, CCNL1, CCPG1, CCT3, CCT6A, CD109, CD14, CD151, CD1C, CD2, CD200, CD24, CD247, CD248, CD300A, CD302, CD320, CD33, CD34, CD37, CD3D, CD3E, CD3G, CD4, CD40, CD44, CD46, CD48, CD52, CD53, CD55, CD59, CD63, CD68, CD69, CD7, CD74, CD79A, CD79B, CD81, CD82, CD83, CD86, CD9, CD93, CD99, CDC37, CDC42BPB, CDC42EP1, CDC42EP3, CDC42EP5, CDC42SE1, CDC42SE2, CDC50A, CDH11, CDH19, CDH5, CDK2, CDK2AP2, CDK4, CDK6, CDKN1A, CEBPB, CEBPD, CEBPG, CELF2, CEMIP2, CEP170, CEP68, CERCAM, CFAP97, CFH, CFI, CFLAR, CFP, CHCHD10, CHCHD2, CHCHD6, CHL1, CHMP1B, CHMP2A, CHMP3, CHN1, CIB1, CIITA, CIRBP, CITED1, CITED2, CKAP4, CKLF, CKS2, CLCN3, CLCN7, CLDN15, CLDN5, CLEC10A, CLEC11A, CLEC14A, CLEC2B, CLEC2D, CLEC4A, CLEC7A, CLIC1, CLIC2, CLIC4, CLK1, CLTA, CLTB, CLTC, CMC1, CMIP, CMTM6, CMTM8, CNN3, CNPY2, CNPY3, COA4, COL12A1, COL14A1, COL15A1, COL16A1, COL18A1, COL1A1, COL1A2, COL3A1, COL4A1, COL4A2, COL5A1, COL5A2, COL5A3, COL6A1, COL6A2, COL6A3, COL7A1, COLEC12, COMMD4, COMT, COPRS, COPZ2, CORO1A, COTL1, COX14, COX4I2, COX5A, COX5B, COX7A1, COX8A, COXFA4, COXFA4L2, COXFA4L3, CPE, CPLX1, CPNE2, CPQ, CPVL, CPXM1, CPXM2, CRABP2, CREG1, CREM, CRIM1, CRIP1, CRIP2, CRISPLD2, CRK, CRTAP, CRYAB, CRYBG3, CSF1R, CSF2RA, CSGALNACT1, CSPG4, CSRNP1, CSRP1, CSRP2, CST3, CST7, CSTA, CSTB, CTHRC1, CTNNA1, CTNNB1, CTNND1, CTSB, CTSC, CTSD, CTSF, CTSH, CTSK, CTSL, CTSS, CTSW, CTSZ, CTTN, CTTNBP2NL, CUTA, CXCL12, CXCL16, CXCL8, CXCR4, CYB5A, CYB5R3, CYBA, CYBB, CYBRD1, CYCS, CYFIP1, CYGB, CYP26B1, CYP27A1, CYP7B1, CYRIB, CYTH3, CYTIP, CYYR1, DAB2, DAG1, DAPP1, DBI, DBN1, DBNL, DCHS1, DCN, DCT, DCXR, DDAH2, DDIT3, DDIT4, DDR2, DDT, DDX17, DDX3X, DDX5, DENND2B, DEPP1, DGCR6L, DGKH, DIO2, DIPK2B, DKK3, DLC1, DLL4, DNAJA1, DNAJB1, DNAJB6, DNAJB9, DNPH1, DOCK6, DOCK9, DOK2, DPP7, DPT, DPYSL2, DRAM2, DSE, DST, DSTN, DSTYK, DUSP1, DUSP2, DUSP23, DUSP4, DUSP6, DUT, DYNC1I2, DYNC1LI2, DYNLL1, DYNLRB1, DYNLT1, DYSF, EBF1, ECE1, ECHS1, ECM1, ECM2, ECSCR, EDF1, EDNRA, EDNRB, EEF1A1, EEF1B2, EEF1D, EEF1G, EFCAB14, EFEMP1, EFEMP2, EFHD2, EFNA1, EFNB1, EFNB2, EGFL7, EGR1, EHBP1L1, EHD2, EHD4, EID1, EIF1, EIF1AY, EIF3A, EIF3B, EIF3D, EIF3E, EIF4A2, EIF4A3, EIF4B, EIF4EBP1, EIF4G1, EIF4G2, EIF5, ELF1, ELK3, ELMO1, ELOB, ELOVL1, EMCN, EMILIN1, EMP1, EMP2, EMP3, ENAH, ENG, ENO1, ENTPD1, ENY2, EPAS1, EPB41L2, EPHB4, EPHX1, EPS8, EPSTI1, ERBB3, ERG, ESAM, ESRP1, ETFB, ETS1, ETS2, ETV1, ETV5, EVA1B, EVI2B, EVL, EXOC3L2, EZR, F2R, FABP4, FABP5, FABP7, FAM110D, FAM114A1, FAM167B, FAM20A, FAM20C, FAM241A, FAM89A, FAP, FARP1, FASN, FAT1, FAU, FBLIM1, FBLN1, FBLN2, FBN1, FBP1, FBXO32, FBXO7, FCER1A, FCER1G, FCGR2A, FCGR2B, FCGRT, FCHO2, FCN1, FCN3, FDFT1, FDPS, FEM1B, FERMT2, FERMT3, FEZ2, FGD5, FGFR1, FGL2, FGR, FILIP1L, FIS1, FKBP10, FKBP11, FKBP1A, FKBP9, FLI1, FLNA, FLNB, FLOT1, FLT1, FLYWCH2, FMN1, FMNL1, FMOD, FN1, FNDC3B, FOS, FOSB, FOSL2, FOXP1, FPR1, FRMD4B, FRMD6, FRYL, FSCN1, FSTL1, FTH1, FTL, FUOM, FXYD1, FXYD3, FXYD5, FYB1, FYN, FZD4, G0S2, GABARAP, GABARAPL2, GADD45A, GADD45B, GADD45GIP1, GAPDH, GARRE1, GAS1, GAS6, GAS7, GASK1B, GATA2, GCA, GCNT2, GCSH, GDF15, GDI2, GEM, GFOD2, GGT5, GIMAP1, GIMAP4, GIMAP6, GIMAP7, GIMAP8, GINM1, GJA1, GJA4, GLA, GLIPR1, GLIPR2, GLRX, GLT8D2, GLUL, GMFG, GMPR, GNA15, GNAI2, GNAQ, GNAS, GNB1, GNB2, GNG11, GNG12, GNG5, GNLY, GNPTAB, GOLGB1, GOLIM4, GOLM1, GPM6B, GPNMB, GPR143, GPR183, GPSM3, GPX3, GPX4, GPX8, GRAMD1A, GRB10, GRB2, GRINA, GRN, GSN, GSTO1, GSTP1, GTF2B, GTF2I, GUCY1A1, GUCY1B1, GUK1, GYPC, GZMA, GZMB, GZMH, GZMK, GZMM, H1-0, H1-10, H2AJ, H2AZ1, H3-3A, H3-3B, HACD3, HACL2, HBEGF, HCFC1R1, HCK, HCLS1, HCST, HDAC7, HDDC2, HDGFL3, HDLBP, HECW2, HEG1, HERPUD1, HES1, HES4, HES6, HEY1, HHEX, HIBCH, HIF1A, HIP1, HIPK3, HLA-A, HLA-B, HLA-C, HLA-DMA, HLA-DMB, HLA-DPA1, HLA-DPB1, HLA-DQA1, HLA-DQA2, HLA-DQB1, HLA-DRA, HLA-DRB1, HLA-DRB5, HLA-E, HLA-F, HMCN1, HMG20B, HMGA1, HMGB2, HNMT, HNRNPU, HOPX, HP1BP3, HPS4, HPS5, HSBP1, HSBP1L1, HSP90AA1, HSP90AB1, HSP90B1, HSPA12B, HSPA1A, HSPA1B, HSPA5, HSPA8, HSPB1, HSPD1, HSPE1, HSPG2, HSPH1, HTRA1, HYAL2, HYCC1, HYI, ICAM2, ICAM3, ID1, ID2, ID3, ID4, IDI1, IDS, IER2, IER3, IER5, IER5L, IFI16, IFI27, IFI27L2, IFI30, IFI44, IFI44L, IFI6, IFIT3, IFITM1, IFITM2, IFITM3, IFNG, IFNGR1, IFNGR2, IFT81, IGF1R, IGF2BP2, IGFBP2, IGFBP3, IGFBP4, IGFBP7, IGSF3, IGSF6, IKBIP, IL13RA1, IL18, IL1B, IL1R1, IL2RG, IL32, IL3RA, IL6ST, IL7R, ILK, IMPDH2, INAFM1, INHBA, INPP4B, INSIG1, INSR, INTS6, IPO11, IQGAP1, IRF1, IRF7, IRF8, IRS2, IRX2, ISG15, ISG20, ISLR, ITGA1, ITGA5, ITGA6, ITGA7, ITGAV, ITGB1, ITGB2, ITGB4, ITGB5, ITGBL1, ITM2A, ITM2B, ITM2C, ITPRID2, ITPRIPL2, IVNS1ABP, JAG1, JAG2, JAK1, JAM2, JAML, JCAD, JMJD1C, JPT1, JUN, JUNB, JUND, JUP, KANK2, KANK3, KCNK6, KCTD12, KDELR1, KDELR2, KDR, KHDRBS3, KIAA1217, KIFC3, KIRREL1, KITLG, KLF2, KLF3, KLF4, KLF6, KLF9, KLRB1, KLRD1, KMT2E, KREMEN1, KTN1, LACTB, LAMA2, LAMA4, LAMA5, LAMB1, LAMB2, LAMC1, LAMP2, LAMTOR1, LAMTOR2, LAMTOR4, LAP3, LAPTM4A, LAPTM4B, LAPTM5, LBH, LCK, LCP1, LDB2, LDHA, LDHB, LEPROT, LEPROTL1, LGALS1, LGALS2, LGALS3, LGALS3BP, LGALS9, LGMN, LHFPL6, LIMA1, LIMCH1, LIMD2, LIMS1, LIMS2, LITAF, LMAN1, LMCD1, LMNA, LMO2, LOXL1, LOXL2, LPAR6, LPP, LRP1, LRPAP1, LRRC15, LRRC32, LRRC75A, LRRC8A, LSP1, LST1, LTB, LTBP1, LTBP2, LTBP3, LTBR, LUM, LURAP1L, LUZP1, LY6E, LY86, LY9, LY96, LYL1, LYN, LYST, LYZ, LZTS1, MACF1, MACROH2A1, MAD1L1, MAFB, MAFF, MAGED1, MAGED2, MAGI1, MALL, MAP1B, MAP2, MAP2K1, MAP2K2, MAP3K11, MAP3K20, MAP3K8, MAP4, MAP4K4, MAPK3, MARCKS, MARCKSL1, MAST4, MAZ, MBNL2, MBP, MCAM, MCF2L, MCL1, MCOLN3, MCTP1, MDH1, MDH2, MDK, MECOM, MED15, MEF2A, MEF2C, METRN, METRNL, METTL9, MFAP2, MFAP4, MFGE8, MFSD1, MFSD12, MGAT1, MGLL, MGMT, MGP, MGST2, MGST3, MIA, MICAL3, MIDN, MIF, MIMS2, MIS18BP1, MITF, MLANA, MLEC, MLPH, MMP11, MMP14, MMP17, MMP2, MMRN2, MNDA, MOB1A, MOB2, MOK, MOXD1, MPEG1, MPG, MPRIP, MPZL1, MPZL2, MRC2, MRFAP1, MRGPRF, MRPL12, MRPL17, MRPL33, MRPL40, MRPL41, MRPL44, MRPL51, MRPS15, MRPS33, MRPS34, MRPS6, MRTFB, MS4A1, MS4A6A, MS4A7, MSN, MSRB2, MSRB3, MT-ATP6, MT-CO2, MT-CYB, MT-ND3, MT-ND4, MT1E, MT1M, MT1X, MT2A, MTLN, MTPN, MTUS1, MVP, MX1, MXD1, MXI1, MXRA5, MXRA7, MXRA8, MYADM, MYCT1, MYH10, MYH9, MYL12A, MYL12B, MYL6, MYL9, MYLK, MYO10, MYO1B, MYO1C, MYO1D, MYO5A, MYO6, MYOF, MZT2B, NAA10, NAA38, NAAA, NACA, NAGK, NAMPT, NAV2, NBEAL1, NBL1, NCF1, NCF2, NCF4, NCKAP1, NCKAP1L, NCOR2, NDFIP1, NDN, NDRG1, NDRG2, NDST1, NDUFA12, NDUFAB1, NDUFB1, NDUFB10, NDUFB4, NDUFB7, NDUFC1, NDUFC2, NDUFS5, NDUFS6, NDUFV2, NECTIN2, NEDD9, NENF, NES, NEU1, NFATC4, NFE2L1, NFIA, NFIB, NFIC, NFIX, NFKBIA, NHERF2, NIBAN2, NICOL1, NID1, NID2, NINJ1, NKG7, NME1, NME4, NNMT, NOP10, NOP53, NOS3, NOSTRIN, NOTCH1, NOTCH3, NOTCH4, NOVA2, NPC2, NPDC1, NPM1, NQO1, NR2F2, NR4A2, NR4A3, NREP, NRN1, NRP1, NRP2, NSG1, NT5C, NT5E, NUAK1, NUCB1, NUCKS1, NUDT14, NUFIP2, NUMB, NUPR1, OAF, OAZ1, OAZ2, OCIAD2, ODF2L, OGFRL1, OLFM2, OLFML2A, OLFML2B, OPTN, OSBPL1A, OSER1, OSMR, OSTC, OSTM1, P2RX7, P2RY6, P3H1, P3H3, P4HA2, P4HB, PABPC1, PAFAH1B3, PAICS, PAK1, PALLD, PALMD, PAM, PARK7, PARP14, PARVA, PARVG, PAX3, PAXX, PCDH1, PCDH12, PCDH17, PCDH18, PCDH7, PCGF2, PCMTD1, PCOLCE, PDCD4, PDCD5, PDCD6, PDGFA, PDGFB, PDGFRA, PDGFRB, PDLIM1, PDLIM2, PDLIM4, PDLIM5, PDLIM7, PEA15, PEAK1, PEBP1, PECAM1, PEG10, PFDN2, PFN1, PFN2, PGF, PGLS, PGRMC1, PHACTR1, PHACTR2, PHACTR4, PHB1, PHB2, PHC2, PHGDH, PHLDA1, PHLDA2, PHLDA3, PHLDB1, PHLDB2, PHPT1, PICALM, PIGP, PIK3C2A, PIK3R1, PIK3R3, PIM2, PIM3, PINK1, PIP4K2A, PIR, PKD2, PKIG, PKM, PKP4, PLAAT3, PLAAT4, PLAC8, PLAC9, PLAGL1, PLAT, PLAU, PLAUR, PLBD1, PLCB1, PLD3, PLEC, PLEK, PLEKHA1, PLEKHA5, PLEKHG1, PLEKHO1, PLIN3, PLK2, PLOD3, PLP1, PLPP1, PLPP3, PLS3, PLSCR1, PLVAP, PLXDC1, PLXNB2, PLXNC1, PLXND1, PMAIP1, PMEL, PMEPA1, PMP22, PNP, PNRC1, PODN, PODXL, POLR2F, POLR2L, POMP, PON2, POSTN, PPA1, PPFIBP1, PPIA, PPIB, PPIC, PPIF, PPM1F, PPP1R12A, PPP1R14A, PPP1R14B, PPP1R15A, PPP1R2, PPP2R5C, PPT1, PRAME, PRCP, PRDX1, PRDX2, PRDX4, PRDX5, PREX1, PREX2, PRF1, PRKDC, PRKG1, PRMT1, PRMT2, PROS1, PRPF38B, PRRX1, PRRX2, PRSS23, PRXL2A, PSAP, PSMA5, PSMA7, PSMB4, PSMB5, PSMB7, PSMB9, PSME1, PSME2, PTEN, PTGDS, PTK2, PTK7, PTMA, PTMS, PTN, PTP4A3, PTPN12, PTPN14, PTPN6, PTPRB, PTPRC, PTPRE, PTPRG, PTPRK, PTPRM, PTPRZ1, PTTG1, PTTG1IP, PUF60, PXDN, PXN, PYCARD, PYGB, PYURF, QDPR, QKI, QPCT, RAB11A, RAB11FIP1, RAB13, RAB27A, RAB2A, RAB31, RAB32, RAB34, RAB38, RAB7A, RABAC1, RAC1, RAC2, RAI14, RALA, RALB, RAMP2, RAMP3, RANBP1, RAP1B, RAPGEF1, RAPGEF2, RAPGEF3, RAPGEF5, RARRES2, RASAL2, RASD1, RASGRP3, RASIP1, RASSF4, RB1, RBIS, RBM39, RBM8A, RBMS1, RBMS3, RBP7, RBPMS, RBX1, RCAN1, RCAN2, RCN1, RCN2, RCN3, RDX, REL, REXO2, RFC1, RFLNB, RFTN1, RGCC, RGL2, RGS1, RGS10, RGS12, RGS16, RGS19, RGS2, RGS20, RGS3, RGS5, RHOA, RHOB, RHOBTB3, RHOC, RHOG, RHOH, RHOJ, RHOQ, RILPL2, RIPOR1, RNASE1, RNASE6, RNASEH2C, RNASET2, RND3, RNF130, RNF139, RNF149, RNF181, RNF213, RNF7, RNH1, ROBO1, ROBO4, ROCK2, ROMO1, ROPN1, ROPN1B, RPL10, RPL10A, RPL11, RPL12, RPL13, RPL13A, RPL14, RPL15, RPL17, RPL18, RPL18A, RPL19, RPL21, RPL22, RPL23, RPL23A, RPL26, RPL27, RPL27A, RPL28, RPL29, RPL3, RPL30, RPL31, RPL32, RPL34, RPL35A, RPL36, RPL36A, RPL37, RPL37A, RPL38, RPL39, RPL4, RPL41, RPL5, RPL7, RPL7A, RPL8, RPL9, RPLP0, RPLP1, RPLP2, RPN1, RPS10, RPS11, RPS12, RPS13, RPS14, RPS15, RPS15A, RPS16, RPS17, RPS18, RPS19, RPS19BP1, RPS2, RPS20, RPS21, RPS25, RPS26, RPS27, RPS27A, RPS27L, RPS28, RPS29, RPS3, RPS3A, RPS4X, RPS4Y1, RPS5, RPS6, RPS6KA2, RPS7, RPS8, RPSA, RRAS, RRBP1, RSRP1, RSU1, RTN4, RUNX1, RUNX1T1, RUNX3, S100A1, S100A10, S100A11, S100A13, S100A16, S100A4, S100A6, S100A8, S100A9, S100B, S1PR1, SAMHD1, SAMSN1, SAP18, SARAF, SASH1, SAT1, SAV1, SBDS, SCARB2, SCARF1, SCD, SCPEP1, SDC2, SDC3, SDCBP, SEC11A, SEC11C, SEC14L1, SEC24D, SEC31A, SEC61B, SEC62, SELENOK, SELENOM, SELENON, SELENOP, SELENOW, SELL, SEM1, SEMA3F, SEMA5A, SEMA6B, SERF2, SERINC3, SERP1, SERPINA1, SERPINB1, SERPINB6, SERPINB9, SERPINE2, SERPINF1, SERPING1, SERPINH1, SERTAD1, SFRP2, SGCB, SGCD, SGIP1, SGK1, SGK3, SH2D3C, SH3BGRL, SH3BGRL3, SH3BP2, SH3BP5, SH3GLB1, SH3PXD2A, SHANK3, SHC1, SHE, SHISA5, SHROOM4, SIGIRR, SIPA1L2, SKI, SKP1, SLA, SLAMF8, SLC12A2, SLC16A3, SLC24A5, SLC25A1, SLC25A3, SLC25A37, SLC25A4, SLC29A1, SLC2A3, SLC39A6, SLC3A2, SLC43A3, SLC44A1, SLC44A2, SLC5A3, SLC6A6, SLC8A1, SLCO2A1, SLCO3A1, SLFN5, SLIRP, SLIT3, SLK, SMAD6, SMCO4, SMDT1, SMIM14, SMIM3, SMOC2, SMTN, SNAI1, SNAI2, SNCA, SNCG, SNED1, SNRK, SNRPD1, SNRPG, SNTB2, SNU13, SNX2, SNX3, SOCS1, SOCS2, SOCS3, SOD1, SOD2, SOD3, SORBS2, SORBS3, SORT1, SOS1, SOX10, SOX17, SOX18, SOX4, SOX5, SOX7, SP110, SPARC, SPARCL1, SPATS2L, SPCS3, SPG7, SPHK1, SPI1, SPINT2, SPNS2, SPON2, SPRY1, SPTAN1, SPTBN1, SQSTM1, SRGN, SRM, SRP14, SRPX, SRSF2, SRSF3, SRSF7, SSR3, ST13, ST3GAL4, ST3GAL6, STAB1, STAT1, STAT2, STC1, STEAP1, STEAP4, STING1, STK17A, STK17B, STK32A, STK4, STMN1, STOM, STX11, STX12, STX4, STX7, STXBP1, STXBP2, STXBP6, SULF2, SUN1, SUSD2, SVIL, SWAP70, SYNE1, SYNE2, SYNGR1, SYNGR2, SYNPO, SYNPO2, SYTL2, TACC1, TAF10, TAGAP, TAGLN, TAGLN2, TALDO1, TAMALIN, TAOK2, TAX1BP3, TBC1D1, TBC1D10C, TBC1D16, TBC1D7, TBX2, TCEAL3, TCEAL4, TCEAL8, TCEAL9, TCF12, TCF4, TCIM, TCIRG1, TCOF1, TEAD1, TEAD4, TECR, TEK, TESC, TFAP2A, TFPI, TGFB1I1, TGFBI, TGFBR2, TGIF1, TGM2, THBD, THBS1, THBS2, THEMIS2, THSD7A, THY1, TIE1, TIGIT, TIMM13, TIMM8B, TIMP1, TIMP2, TIMP3, TINAGL1, TJP1, TKT, TLE5, TLN1, TM4SF1, TM4SF18, TM7SF3, TM9SF2, TM9SF3, TMED3, TMEM109, TMEM119, TMEM147, TMEM14C, TMEM176A, TMEM176B, TMEM184B, TMEM204, TMEM255B, TMEM258, TMEM45A, TMEM50A, TMEM59, TMEM88, TMOD3, TMSB10, TMSB4X, TNC, TNFAIP1, TNFAIP2, TNFAIP3, TNFRSF12A, TNFRSF14, TNFRSF1A, TNFSF10, TNFSF13B, TNK2, TNRC6B, TNS1, TNS2, TNXB, TOB1, TOMM20, TOMM7, TPM1, TPM2, TPM3, TPM4, TRA2B, TRIB2, TRIM2, TRIM47, TRIOBP, TRIP6, TRPM1, TSC22D1, TSC22D3, TSHZ2, TSPAN10, TSPAN13, TSPAN3, TSPAN4, TSPAN7, TSPAN9, TSPO, TSPYL2, TTC3, TUBA4A, TUBB, TUBB4B, TUBB6, TUSC1, TWIST1, TWIST2, TXN, TXN2, TXNDC17, TXNIP, TXNL4A, TYMP, TYR, TYROBP, TYRP1, UACA, UBA52, UBB, UBC, UBE2D3, UBE2J1, UBE2N, UBE2S, UBL3, UCP2, UFD1, UGDH, UNC5B, UNC93B1, UPP1, UQCR10, UQCR11, UQCRH, UQCRQ, USP15, UTRN, VAMP2, VAMP3, VAMP5, VAMP8, VASH1, VASN, VASP, VAT1, VCAM1, VCAN, VCL, VDAC1, VDAC2, VEGFB, VEGFC, VEPH1, VGLL3, VGLL4, VIM, VKORC1, VMP1, VPREB3, VPS37B, VSIR, VWA1, VWF, WARS1, WAS, WASF2, WASL, WDFY1, WNT5A, WWTR1, XAF1, XBP1, XCL2, YBX1, YBX3, YES1, YPEL5, YWHAE, YWHAH, ZBTB20, ZC3H12A, ZC3H13, ZC3HAV1, ZCCHC24, ZDHHC3, ZEB1, ZEB2, ZFHX3, ZFP36, ZFP36L2, ZFYVE16, ZKSCAN1, ZNF106, ZNF331, ZNF704, ZNHIT1, ZYX
